Paper: PMC7391710
Gene lists read by software from the paper's tables and supplementary files (Rummagene). Names were converted to human gene symbols, whatever the organism studied; row order is not kept.

Column: 41467_2020_17453_MOESM5_ESM.xlsx-metadata-target
Caption: we calculated LOD scores between donor-matched and donor-mismatched pairs of public datasets from the ENCODE1**2**  Supplementary Data 2
Genes (64): MAFF HNF4A E2F6 LEF1 ELF4 CHD1 NFRKB SUZ12 ZNF217 FOXM1 NR3C1 TARDBP GTF2F1 ZNF274 ZSCAN29 SNIP1 GABPA RFX5 IKZF1 NRF1 SIN3A SMARCC2 SUPT20H REST TAF1 BCLAF1 ARNT GATA3 YY1 FOXA1 HSF1 ESR1 SIN3B JUND RCOR1 NONO HDAC2 ELF1 L3MBTL2 MAZ BHLHE40 POU2F2 TCF7L2 TRIM28 NCOA3 NR2C2 EGR1 NANOG PKNOX1 MEF2B FOXA2 ZBTB33 SP4 CEBPB NFE2L2 SP1 RXRA SMARCA4 EZH2 ATF3 ASH2L RAD21 SMC3 NFATC3
